Paper: PMC8416766
Source: Rummagene, which extracts columns of genes from supplementary tables. Genes are given as human symbols even where the study used another organism, and not in the table's order.

Column: fimmu-12-730300.nxml--Unnamed_0
Caption: PDGF-BB (adj.p = 2.01E-05) were observed in AW subjects compared with those in HCs (**Table 2**)  Alterations of cytokine levels in heroin addicts (AW and PW) versus healthy controls (HC)IL-2IL-4IL-5IL-6IL-7IL-8IL-10IL-13IL-17ABasic FGFG-CSFEotaxinMCP-1MIP-1αPDGF-BBTNFαVEGF
Genes (10): IL17A IL4 IL7 IL13 VEGFA IL6 CCL2 IL2 IL5 IL10

Column: DataSheet_1.docx-2-Gene_Symbol
Caption: BMI, etc. and the above dysregulated cytokines identified in heroin addicts. As shown in **Supplementary Table 1**  Click here for additional data file
Genes (20): C12orf42 NRIP1 GP9 KLRC4-KLRK1 CD3D SH2D1A CD3G CLC ARL4C ACRBP S100P STX3 MAFA HOMER2 SPX C19orf33 KLRD1 GPR18 FHDC1 SNCG

Column: DataSheet_1.docx-2-Gene_Symbol_1
Caption: BMI, etc. and the above dysregulated cytokines identified in heroin addicts. As shown in **Supplementary Table 1**  Click here for additional data file
Genes (19): CCNB2 H2AC25 AAMDC DNASE1L3 CCL21 HAUS2 SH2D1A MFAP3L DEFA4 ACRBP SULT1A3 TRIM34 MT1X NDUFA7 AZU1 EGF CD3D WBP1 MAFA

Column: DataSheet_1.docx-2-Gene_Symbol_2
Caption: BMI, etc. and the above dysregulated cytokines identified in heroin addicts. As shown in **Supplementary Table 1**  Click here for additional data file
Genes (19): CLC NRIP1 KLRC3 JAM3 CCNB2 SMIM24 RHD C11orf24 ADIRF IGFBP4 C19orf33 TEAD4 NFIC NDRG2 H2AC25 PFDN6 PARL CCDC77 PTTG1

Column: DataSheet_1.docx-3-Targeted_gene
Caption: BMI, etc. and the above dysregulated cytokines identified in heroin addicts. As shown in **Supplementary Table 1**  Click here for additional data file
Genes (10): NRIP1 ACRBP EIF4A1 GOLGA8K STX3 LRRC32 GATAD2A PSME1 RPL23 OXA1L

Column: DataSheet_1.docx-3-Targeted_gene_1
Caption: BMI, etc. and the above dysregulated cytokines identified in heroin addicts. As shown in **Supplementary Table 1**  Click here for additional data file
Genes (12): MYL6 RPL23 RPLP2 RPL8 SDK1 TSHZ3 RPL18 NAP1L1 ARHGAP15 TENT5C GOLGA8K RIOK3

Column: DataSheet_1.docx-3-Targeted_gene_2
Caption: BMI, etc. and the above dysregulated cytokines identified in heroin addicts. As shown in **Supplementary Table 1**  Click here for additional data file
Genes (10): MYL6 RPL8 CNDP2 CXXC1 EEF1G EIF4A1 SFMBT2 MKRN1 SEPTIN9 RPL18
